Source: Rummagene, which extracts columns of genes from supplementary tables. Genes are given as human symbols even where the study used another organism, and not in the table's order.

Genes (26): SEMA7A, MDK, COL6A2, APP, COL4A2, EDN1, PRSS3, LAMA5, JAM2, LAMB2, GAS6, COL9A2, LAMA4, ANGPTL4, CD99, FN1, MPZL1, LGALS9, CD46, LAMC1, COL4A1, ESAM, ANGPT2, SELE, LAMB1, NAMPT
Column: CTM2-13-e1189-s003.xlsx-BLCA-Ligand
Caption: roles in this process. Detailed ligand–receptor pairs are displayed in Figure S5 and Tables **S12**  Supporting Information  Click here for additional data file

Genes (15): CD44, SDC1, CD74, MPZL1, CDH11, SDC4, F2R, JAG1, EDNRA, CD99, AXL, LRP1, GLG1, SDC2, ESAM
Column: CTM2-13-e1189-s003.xlsx-BLCA-Receptor
Caption: roles in this process. Detailed ligand–receptor pairs are displayed in Figure S5 and Tables **S12**  Supporting Information  Click here for additional data file

Genes (10): FN1, F11R, MPZ, ESAM, RNASE2, NAMPT, SELE, CD99, CD46, APP
Column: CTM2-13-e1189-s003.xlsx-BLCA-Pathway_name
Caption: roles in this process. Detailed ligand–receptor pairs are displayed in Figure S5 and Tables **S12**  Supporting Information  Click here for additional data file

Genes (6): GZMA, SEMA4D, CTSG, COL4A2, LGALS9, SPP1
Column: CTM2-13-e1189-s003.xlsx-BRCA-Ligand
Caption: roles in this process. Detailed ligand–receptor pairs are displayed in Figure S5 and Tables **S12**  Supporting Information  Click here for additional data file

Genes (23): MDK, LGALS9, GAS6, COL6A2, LAMC1, COL4A1, CD99, PRSS3, COL4A2, VTN, LAMB3, SPP1, LAMA4, LAMC2, COL6A1, CD46, TNFSF12, LAMA3, EDN1, JAG1, ESAM, GZMA, FN1
Column: CTM2-13-e1189-s003.xlsx-CHOL-Ligand
Caption: roles in this process. Detailed ligand–receptor pairs are displayed in Figure S5 and Tables **S12**  Supporting Information  Click here for additional data file

Genes (12): F2R, EDNRA, LRP1, CD99, NUCLEOLIN, AXL, SDC2, CD44, JAG1, TNFRSF12A, NOTCH3, ESAM
Column: CTM2-13-e1189-s003.xlsx-CHOL-Receptor
Caption: roles in this process. Detailed ligand–receptor pairs are displayed in Figure S5 and Tables **S12**  Supporting Information  Click here for additional data file

Genes (8): CD99, FN1, RNASE2, ESAM, CD46, VTN, TNFSF12, SPP1
Column: CTM2-13-e1189-s003.xlsx-CHOL-Pathway_name
Caption: roles in this process. Detailed ligand–receptor pairs are displayed in Figure S5 and Tables **S12**  Supporting Information  Click here for additional data file

Genes (140): THBS1, DLL4, HLA-DRA, EFNA5, CXCL1, COL1A2, EFNB1, CCL2, SELE, EFNB2, EDN1, ANGPT2, IGF1, SPP1, SEMA5A, CXCL12, FN1, LAMC1, CADM1, SIGLEC1, GDF15, CXCL8, NCAM1, CXCL13, COL6A3, MDK, SEMA4D, LAMB1, TNC, CCL5, SEMA3B, GAS6, APP, COL6A1, TNXB, PDGFB, HLA-DQA2, LAMC2, IL6, CXCL2, CD99, COL4A2, PGF, SEMA3G, COL4A4, SEMA3F, HLA-DQB1, IGF2, CDH1, TNR, AREG, ANGPTL4, IL1B, ITGB2, CTSG, AGRN, CDH5, BTLA, ALCAM, BMP4, MPZL1, HLA-DMA, PDGFD, LAMB3, SEMA4C, TIGIT, CD8A, ANGPTL2, IFNG, TNF, JAM3, COL6A2, PVR, PROS1, LGALS9, HLA-DMB, COL4A3, HBEGF, TNFSF15, GDF11, LAMA3, RETN, IL1A, DLL1, VEGFA, JAM2, LAMA4, PRSS3, EFNA1, SEMA3C, CD226, PECAM1, CCL3, HLA-DOA, LAMB2, COL4A1, COL9A2, NAMPT, CCL4, CD96, NEGR1, F11R, MIF, OCLN, CEACAM1, COL1A1, ESAM, HLA-DQA1, CLDN11, CCL14, SEMA4A, FASLG, EREG, OSM, JAG1, LTA, SEMA6D, PTPRM, ADM, CXCL3, HSPG2, COL9A3, SELL, FGF23, POSTN, TNFSF14, JAG2, HLA-DOB, CD46, NECTIN2, GRN, LIF, CXCL10, CD40LG, LAMA5, PLG, TNFSF12, PDGFA, GZMA, CCL28
Column: CTM2-13-e1189-s003.xlsx-CRC-Ligand
Caption: roles in this process. Detailed ligand–receptor pairs are displayed in Figure S5 and Tables **S12**  Supporting Information  Click here for additional data file

Genes (86): CXCR5, PLXNB2, PLXNB1, SORT1, AXL, INSR, TYRO3, PARD3, SDC2, PLXND1, F2R, EPHA2, EPHA3, CADM1, DAG1, CD4, JAG1, TNFRSF1B, JAM2, CD99, EGFR, EPHB3, LILRB3, ESAM, ACKR3, CXCR4, PLXNA1, NOTCH4, CD47, CD36, VCAM1, CD40, IGF1R, ACKR2, EDNRA, IGF2R, SDC4, CALCRL, FLT1, ACKR1, CCR10, CDH1, LRP1, SPN, F2RL3, PLXNA3, SDC3, PDGFRB, GLG1, CDH5, JAM3, PTPRM, CEACAM5, CAP1, EPHB4, CD44, OCLN, CD34, TNFRSF1A, TGFBR2, TNFRSF25, PVR, PECAM1, F11R, LTBR, CD74, PDGFRA, TNFRSF14, CDH11, MPZL1, NOTCH2, NOTCH3, CD226, NEGR1, NOTCH1, CD6, NUCLEOLIN, CLDN11, EPHA4, EDNRB, CD99L2, ICAM1, NECTIN2, FGFR1, TNFRSF12A, FAS
Column: CTM2-13-e1189-s003.xlsx-CRC-Receptor
Caption: roles in this process. Detailed ligand–receptor pairs are displayed in Figure S5 and Tables **S12**  Supporting Information  Click here for additional data file

Genes (48): TIGIT, CDH5, OCLN, IL6, SELL, LTA, CD96, GRN, APP, F11R, CD99, PECAM1, RNASE2, TNF, BTLA, ESAM, PTPRM, IL1A, FN1, FASLG, NAMPT, NCAM1, ITGB2, CHDH, IGF1, CD46, SEMA3B, CALCR, TNFSF15, LIFR, CD40, SELE, TNFSF12, CRYGC, SPP1, SEMA3F, MIF, EGF, PVR, CD226, OSM, ALCAM, VEGFA, THBS1, TNFSF14, PROS1, AGRN, MPZ
Column: CTM2-13-e1189-s003.xlsx-CRC-Pathway_name
Caption: roles in this process. Detailed ligand–receptor pairs are displayed in Figure S5 and Tables **S12**  Supporting Information  Click here for additional data file

Genes (77): JAG2, MPZL1, JAM2, SEMA4A, MDK, COL6A2, SPP1, TNC, NAMPT, FN1, TNF, DLL4, TNFSF9, EDN1, CD8A, GZMA, GAS6, TNXB, WNT5A, LAMB1, COL4A4, LAMB2, COL4A6, NCAM1, VEGFA, IGF2, CD96, LAMB3, COL4A3, OCLN, THBS1, LAMA5, F11R, SEMA4D, TIGIT, PECAM1, TNFSF14, LAMC2, HSPG2, ADGRE5, PDGFC, ANGPTL2, CLDN11, COL4A5, PDGFA, OSM, CD46, PROS1, DSC2, FGF5, LAMA3, LGALS9, AGRN, SIGLEC1, ADIPOQ, ANGPTL4, THBS2, SEMA3E, JAG1, PSAP, ANGPT2, SELE, TNFSF12, NECTIN1, LAMA4, ESAM, PGF, COL4A1, COL4A2, ICAM1, CD99, LAMC1, CTSG, SEMA3C, GRN, ITGB2, DLL1
Column: CTM2-13-e1189-s003.xlsx-HNSC-Ligand
Caption: roles in this process. Detailed ligand–receptor pairs are displayed in Figure S5 and Tables **S12**  Supporting Information  Click here for additional data file

Genes (59): CLDN11, FLT1, PVR, TNFRSF1A, TNFRSF1B, TNFRSF12A, LILRB3, IGF1R, SPN, ESAM, JAG1, JAM3, DSG2, FGFR1, LRP1, CEACAM5, ADIPOR1, F11R, CD44, PDGFRA, EDNRA, NUCLEOLIN, JAM2, FZD3, FZD2, SORT1, AXL, F2R, PECAM1, GPR37L1, OCLN, PLXND1, ITGAL, F2RL2, TNFRSF9, NOTCH3, VCAM1, PDGFRB, CD47, CDH11, INSR, SV2B, PLXNB2, MCAM, DAG1, SDC4, HAVCR2, F2RL3, CD99, LTBR, FGFR2, CD96, NOTCH2, SDC2, ICAM1, CD55, GLG1, MPZL1, FZD4
Column: CTM2-13-e1189-s003.xlsx-HNSC-Receptor
Caption: roles in this process. Detailed ligand–receptor pairs are displayed in Figure S5 and Tables **S12**  Supporting Information  Click here for additional data file

Genes (30): GRN, TNFSF14, TNFRSF9, SELE, PROS1, MPZ, SEMA3F, OCLN, RNASE2, PECAM1, CD46, FN1, CD96, TIGIT, CD99, OSM, VEGFA, ESAM, ITGB2, NAMPT, THBS1, AGRN, NCAM1, ADGRE5, SPP1, IGF1, TNFSF12, F11R, TNF, PSAP
Column: CTM2-13-e1189-s003.xlsx-HNSC-Pathway_name
Caption: roles in this process. Detailed ligand–receptor pairs are displayed in Figure S5 and Tables **S12**  Supporting Information  Click here for additional data file

Genes (30): PDGFB, ANGPTL4, FN1, DLL4, NAMPT, ESAM, SPP1, LAMB2, ADM, PROS1, PLG, LAMA4, CD99, TNFSF14, COL6A2, F2, VTN, GDF15, GZMA, LAMC1, PDGFD, COL4A1, APP, MDK, JAM2, COL4A2, JAG1, GAS6, LGALS9, CD46
Column: CTM2-13-e1189-s003.xlsx-LIHC-Ligand
Caption: roles in this process. Detailed ligand–receptor pairs are displayed in Figure S5 and Tables **S12**  Supporting Information  Click here for additional data file

Genes (15): NOTCH3, CALCRL, TGFBR2, CD74, PDGFRB, JAG1, LTBR, CD99, CD44, AXL, INSR, F2R, NUCLEOLIN, ESAM, SDC2
Column: CTM2-13-e1189-s003.xlsx-LIHC-Receptor
Caption: roles in this process. Detailed ligand–receptor pairs are displayed in Figure S5 and Tables **S12**  Supporting Information  Click here for additional data file

Genes (12): VTN, PROS1, CD99, FN1, APP, TNFSF14, CALCR, ESAM, SPP1, F11R, NAMPT, CD46
Column: CTM2-13-e1189-s003.xlsx-LIHC-Pathway_name
Caption: roles in this process. Detailed ligand–receptor pairs are displayed in Figure S5 and Tables **S12**  Supporting Information  Click here for additional data file

Genes (11): GAS6, COL4A2, LAMA4, PDGFA, MDK, CD99, COL4A1, DLL4, JAG1, PDGFB, PROS1
Column: CTM2-13-e1189-s003.xlsx-NET-Ligand
Caption: roles in this process. Detailed ligand–receptor pairs are displayed in Figure S5 and Tables **S12**  Supporting Information  Click here for additional data file

Genes (7): PDGFRA, NOTCH3, PDGFRB, CD99, SDC2, LRP1, AXL
Column: CTM2-13-e1189-s003.xlsx-NET-Receptor
Caption: roles in this process. Detailed ligand–receptor pairs are displayed in Figure S5 and Tables **S12**  Supporting Information  Click here for additional data file

Genes (17): GDF15, SPP1, GAS6, ITGB2, HSPG2, LAMA5, COL4A2, JAG1, COL4A1, LGALS9, TNF, LAMC1, LAMB1, AGRN, LAMB2, MDK, CD99
Column: CTM2-13-e1189-s003.xlsx-OV-Ligand
Caption: roles in this process. Detailed ligand–receptor pairs are displayed in Figure S5 and Tables **S12**  Supporting Information  Click here for additional data file

Genes (12): DAG1, CD44, ICAM1, NOTCH3, TNFRSF1A, NUCLEOLIN, CD99, AXL, LRP1, NOTCH2, SDC2, TGFBR2
Column: CTM2-13-e1189-s003.xlsx-OV-Receptor
Caption: roles in this process. Detailed ligand–receptor pairs are displayed in Figure S5 and Tables **S12**  Supporting Information  Click here for additional data file

Genes (59): CD46, LAMA5, SEMA4A, FN1, SEMA4D, ANGPTL4, NCAM1, EDN1, DLL4, PRSS1, PDGFD, LAMC2, PDGFC, DLK1, DLL1, COL6A1, COL4A1, PDGFB, NAMPT, NECTIN3, JAM3, GAS6, LAMA4, LAMB1, TNXB, COL6A2, CD99, VTN, PRSS3, JAG2, COL1A2, COL6A3, GDF15, THBS1, COL4A2, JAM2, LAMA3, THBS2, GZMA, PTN, PROS1, LAMB3, SPP1, MPZL1, MDK, RETN, LAMB2, F11R, LAMC1, JAG1, PDGFA, EDN3, COL1A1, APP, ANGPT2, ADGRE5, POSTN, LGALS9, CXCL12
Column: CTM2-13-e1189-s003.xlsx-PAAD-Ligand
Caption: roles in this process. Detailed ligand–receptor pairs are displayed in Figure S5 and Tables **S12**  Supporting Information  Click here for additional data file

Genes (26): F2R, AXL, CDH11, CD47, JAG1, CD74, NUCLEOLIN, TGFBR2, SDC1, NOTCH3, NOTCH2, CD55, CAP1, EDNRA, CXCR4, MPZL1, PLXNB2, CD99, SDC2, LRP1, CD44, PDGFRB, JAM3, PDGFRA, FGFR1, NECTIN2
Column: CTM2-13-e1189-s003.xlsx-PAAD-Receptor
Caption: roles in this process. Detailed ligand–receptor pairs are displayed in Figure S5 and Tables **S12**  Supporting Information  Click here for additional data file

Genes (12): EDN1, GAS6, PRSS3, COL4A2, LAMB3, APP, CD99, MDK, LGALS9, GZMA, LAMA3, COL4A1
Column: CTM2-13-e1189-s003.xlsx-STAD-Ligand
Caption: roles in this process. Detailed ligand–receptor pairs are displayed in Figure S5 and Tables **S12**  Supporting Information  Click here for additional data file

Genes (8): CD74, SDC2, CD99, F2R, NUCLEOLIN, AXL, CD44, EDNRB
Column: CTM2-13-e1189-s003.xlsx-STAD-Receptor
Caption: roles in this process. Detailed ligand–receptor pairs are displayed in Figure S5 and Tables **S12**  Supporting Information  Click here for additional data file

Genes (32): COL9A2, F11R, AREG, BTLA, CD6, MPZL1, CD99, NAMPT, TNFSF14, IL1B, TIGIT, FN1, TNFSF12, SEMA4A, SEMA4D, DSC2, THBS1, SPP1, LGALS9, GRN, HBEGF, GZMA, RETN, OSM, NCAM1, CADM1, CD40LG, CD96, LTA, FASLG, IFNG, TNF
Column: CTM2-13-e1189-s003.xlsx-KIRC-Ligand
Caption: roles in this process. Detailed ligand–receptor pairs are displayed in Figure S5 and Tables **S12**  Supporting Information  Click here for additional data file

Genes (30): F2RL1, VCAM1, SORT1, FGFR1, SDC4, EGFR, NCAM1, CADM1, DSG2, SDC1, MPZL1, FAS, CD99, PLXNB2, CAP1, PARD3, TNFRSF14, PVR, ALCAM, CD40, CD47, TNFRSF12A, CD99L2, LTBR, IL1R2, F2R, TNFRSF1A, NECTIN2, CD44, F11R
Column: CTM2-13-e1189-s003.xlsx-KIRC-Receptor
Caption: roles in this process. Detailed ligand–receptor pairs are displayed in Figure S5 and Tables **S12**  Supporting Information  Click here for additional data file

Genes (23): TNF, CD96, MPZ, NAMPT, FN1, TIGIT, F11R, FASLG, CD6, CD99, TNFSF12, CD40, IL1A, THBS1, NCAM1, GRN, EGF, OSM, LTA, SPP1, SEMA3F, BTLA, TNFSF14
Column: CTM2-13-e1189-s003.xlsx-KIRC-Pathway_name
Caption: roles in this process. Detailed ligand–receptor pairs are displayed in Figure S5 and Tables **S12**  Supporting Information  Click here for additional data file

Genes (20): LAMA4, FN1, GDF15, SELL, APP, CD99, TNFSF12, COL4A1, LAMB2, ITGB2, COL4A2, SPP1, RETN, LAMB3, LGALS9, GAS6, TNF, MPZL1, ADGRE5, MDK
Column: CTM2-13-e1189-s003.xlsx-NSCLC-Ligand
Caption: roles in this process. Detailed ligand–receptor pairs are displayed in Figure S5 and Tables **S12**  Supporting Information  Click here for additional data file

Genes (15): ICAM1, CD74, NUCLEOLIN, SDC2, MPZL1, LRP1, CD99, CAP1, TNFRSF12A, CD55, AXL, TGFBR2, TNFRSF1A, CD44, CD34
Column: CTM2-13-e1189-s003.xlsx-NSCLC-Receptor
Caption: roles in this process. Detailed ligand–receptor pairs are displayed in Figure S5 and Tables **S12**  Supporting Information  Click here for additional data file

Genes (10): SPP1, MPZ, TNFSF12, ITGB2, TNF, ADGRE5, CD99, APP, SELL, FN1
Column: CTM2-13-e1189-s003.xlsx-NSCLC-Pathway_name
Caption: roles in this process. Detailed ligand–receptor pairs are displayed in Figure S5 and Tables **S12**  Supporting Information  Click here for additional data file

Genes (51): COL4A1, SEMA7A, EDN1, LAMC1, COL4A5, ITGB2, NAMPT, COL6A1, PROS1, FASLG, CXCL12, JAG1, LGALS9, LAMA4, JAM3, GZMA, APP, LAMC2, SEMA4A, IGF2, GAS6, TNF, CD40LG, THBS1, COL6A2, PDGFC, COL4A2, ANGPTL4, CD99, FN1, TNFSF14, SEMA4D, SELE, LAMB3, CD46, MIF, TNC, BTLA, LAMA5, ANGPT2, PDGFA, MDK, DLL4, JAM2, LAMB2, IFNG, MPZL1, ADGRE5, LAMB1, CTSG, F11R
Column: CTM2-13-e1189-s003.xlsx-BCC-Ligand
Caption: roles in this process. Detailed ligand–receptor pairs are displayed in Figure S5 and Tables **S12**  Supporting Information  Click here for additional data file

Genes (31): IGF2R, PDGFRA, PDGFRB, FAS, LTBR, SDC4, JAM3, ICAM1, NUCLEOLIN, CDH11, LRP1, CD74, SDC2, MPZL1, NOTCH2, NOTCH3, GLG1, TNFRSF14, ACKR3, VCAM1, AXL, CD44, TNFRSF1A, PLXNB2, EDNRA, F2R, CD47, CD55, CD99, CD40, JAG1
Column: CTM2-13-e1189-s003.xlsx-BCC-Receptor
Caption: roles in this process. Detailed ligand–receptor pairs are displayed in Figure S5 and Tables **S12**  Supporting Information  Click here for additional data file

Genes (21): SEMA3F, TNFSF14, NAMPT, TNF, MPZ, IGF1, THBS1, CD40, CD46, FN1, BTLA, APP, RNASE2, ITGB2, F11R, PROS1, MIF, SELE, CD99, ADGRE5, FASLG
Column: CTM2-13-e1189-s003.xlsx-BCC-Pathway_name
Caption: roles in this process. Detailed ligand–receptor pairs are displayed in Figure S5 and Tables **S12**  Supporting Information  Click here for additional data file

Genes (99): CALD1, CFD, CEBPB, FGF7, NR4A3, APOE, CXCL8, MYC, MEDAG, GPX3, EFEMP1, IGFBP7, CCL2, CTHRC1, PIM1, NAMPT, SRPX, GSN, PI16, THBS1, EMP1, CXCL12, FBN1, GRP, FBLN1, CCN5, COL10A1, DPT, BDKRB1, ACTA2, CXCL14, HAS1, CST1, MMP11, S100A4, ANXA1, NFKBIA, CCDC80, MCL1, CILP, MYL9, OGN, HAS2, KDM6B, HOPX, MGST1, MT1X, S100A10, RGCC, FSTL1, MT1A, TAGLN, PLA2G2A, SGK1, GPRC5A, PLAC9, IGFBP6, SOD2, CXCL1, FBLN5, FBLN2, LMNA, TPM2, FOSB, CLU, PTGDS, ITM2A, ZFP36, MT1E, JUND, C3, MFAP5, ADAMTS1, POSTN, TNFAIP6, UGDH, TPPP3, IGF1, CEBPD, RASD1, PNRC1, CXCL2, NNMT, GFPT2, ARC, MT2A, DUSP1, CPE, PTX3, TPM1, SOCS3, IL6, UAP1, TNXB, INHBA, NR4A1, ABL2, KLF4, ADH1B
Column: CTM2-13-e1189-s012.xlsx-S2_CAF-related_markers-Gene_Symbol
Caption: from the breast (GSE29270), colon (GSE46824), lung (GSE22862) and pancreas (GSE21440) were obtained (Table **S1**)  Supporting Information  Click here for additional data file

Paper: PMC9920016 (part 1 of 2)
